Source: Rummagene, which extracts columns of genes from supplementary tables. Genes are given as human symbols even where the study used another organism, and not in the table's order.

Genes (35): ADAMTSL3, ADCY5, AMZ1, ASAP2, BMAL1, BTC, C1orf87, CCDC69, CITED2, COL15A1, DDX1, DENND2D, DMWD, DTWD1, EML4, FGF18, HSPA4, ID4, IER3, ITGB8, MED13L, MFHAS1, RASEF, RFX6, RREB1, SERP2, SLMAP, SPMIP8, STN1, SYN3, TESK2, THRA, TNPO1, VGLL4, ZBTB38
Column: nihms-1517255.nxml--Closest_gene; NIHMS1517255-supplement-Sup_Tables.xlsx-Supp_Table_14-Unnamed_1; NIHMS1517255-supplement-Sup_Tables.xlsx-Supp_Table_19-Unnamed_1
Caption: genome-wide significant in COPD5,11 or lung function12–20 (Supplementary Table 2), leaving 35 novel loci (**Table 1**)  Meta-analysis results showing 35 loci novel for COPD and lung functionP valueC1orf87DENND2DDDX1SLMAPBTCFGF18CITED2ITGB8STN1ARNTLSERP2DTWD1ADAMTSL3ASAP2EML4VGLL4ADCY5HSPA4CCDC69RREB1ID4IER3RFX6MFHAS1COL15A1TEPPTHRATESK2ZBTB38TNPO1AMZ1RASEFMED13LDMWDSYN3

Genes (47): ADAM19, ADGRG6, AGER, ARMC2, ASTN2, CACNA2D3, CCDC91, CDC123, CFDP1, CHRM3, CHRNA3, EEFSEC, EFCAB5, ELAVL2, FAM13A, GLIS3, HHIP, HTR4, ITGA1, KCNE2, LRMDA, MECOM, MFAP2, MICAL3, MTCL1, NPNT, NR4A2, PABPC4, PID1, PRL, PRSS23, RARB, RBMS3, RIN3, RPL23, SFTPD, SLC30A10, SNRPF, SOX9, SPATA9, SPPL2C, TEKT5, TGFB2, THSD4, TNS1, TWIST2, ZKSCAN1
Column: NIHMS1517255-supplement-Sup_Tables.xlsx-Supp_Table_2-Unnamed_1; NIHMS1517255-supplement-Sup_Tables.xlsx-Supp_Table_15-Unnamed_1; NIHMS1517255-supplement-Sup_Tables.xlsx-Supp_Table_20-Unnamed_1
Caption: airflow limitation9, as done previously5. This definition resulted in 35,735 cases and 222,076 controls (**Supplementary Table 1**)

Genes (73): ABCB5, ABLIM3, ADAM19, ADAMTSL3, ADGRG6, ADRB2, AIMP1, ARMC2, ASB1, ATP5PO, BMP6, BTBD1, C5orf15, CACNA2D3, CDKAL1, CHRNB4, CLEC16A, CPSF2, CRLF3, CSNK1A1, CYP2J2, DSP, DTWD1, FGD6, GLIS3, GOPC, GYPA, HDGFL1, HHIP, HIVEP2, HLA-DQB1, HTR4, ID2, INTS12, ITGB8, ITPK1, LINGO1, LRMDA, LY86, LYPLAL1, MECOM, MICA, MICAL3, MMP15, NDUFA10, NR4A2, PAPPA, PARVA, PICALM, PPP1R3B, RBMS3, RCAN1, RFX3, RNF220, RREB1, RRP15, SH2D7, SNCA, SOX9, SYN2, TBX3, TEAD1, TET2, THSD4, TIGD2, TNS1, TOP2B, TRPM7, TSPAN14, TWIST2, TXLNB, VTA1, ZMIZ1
Column: NIHMS1517255-supplement-Sup_Tables.xlsx-Supp_Table_4-Unnamed_1
Caption: airflow limitation9, as done previously5. This definition resulted in 35,735 cases and 222,076 controls (**Supplementary Table 1**)

Genes (18): ADGRG6, ADRB2, ARMC2, CDC123, DENND2D, DSP, FAM13A, FGF18, HTR4, ID4, LRMDA, LYPLAL1, MTCL1, NPNT, SERP2, TGFB2, THSD4, TNPO1
Column: NIHMS1517255-supplement-Sup_Tables.xlsx-Supp_Table_6-Unnamed_1; NIHMS1517255-supplement-Sup_Tables.xlsx-Supp_Table_6-Unnamed_3
Caption: airflow limitation9, as done previously5. This definition resulted in 35,735 cases and 222,076 controls (**Supplementary Table 1**)

Genes (464): ABCB5, ABCE1, ABCF1, ABCG2, ABHD6, ABLIM3, ACAD9, ADAM19, ADAMTS7, ADAMTSL3, ADCY5, ADGRG6, ADRB2, AFAP1L1, AFF4, AGER, AGPAT1, AK3, AKR1A1, ALG2, AMDHD1, ANAPC10, ANXA6, AP4M1, ARF4, ARHGAP27, ARHGEF3, ARHGEF38, ARL5C, ASAP2, ASB1, ASB14, ASTN2, ATF6B, ATG7, ATP5PB, ATP5PO, AZGP1, BCAR1, BCS1L, BEST4, BID, BMAL2, BMP6, BMP8A, BNC1, BPIFC, BRD2, BTBD1, BTBD10, BTBD19, BTBD7, BTNL2, C15orf40, C1orf87, C5orf15, C5orf52, C6orf136, C6orf15, CACNB1, CALHM6, CAMK1D, CATIP, CCDC17, CCDC3, CCDC69, CCDC83, CCDC91, CCHCR1, CCL20, CDC123, CDC6, CDKL2, CDSN, CELF6, CEP152, CEP57L1, CEPT1, CFDP1, CHGA, CHIA, CHRM3, CHRNA3, CHRNA5, CHST6, CIITA, CITED2, CLEC16A, CLIC1, CLIC6, CLINT1, CNBP, CNGB1, CNPY4, CNTNAP4, COL15A1, CORO6, CPNE2, CPSF2, CRLF3, CSF3, CTRB1, CTRB2, CYFIP2, CYP21A2, CYP3A43, CYP3A5, CYRIA, DAW1, DDAH2, DDR1, DENND2D, DEXI, DMPK, DMWD, DRAM2, DSP, DTWD1, DYDC2, DYNLT4, E2F3, ECHDC3, EEF1E1, EFCAB5, EFTUD2, EHMT2, EIF3B, ELAVL2, EML4, EMP2, EPGN, ERBB2, ERI1, FAM107A, FAM13A, FAM162A, FAM162B, FAM227B, FAM81B, FBXO38, FBXO42, FBXO7, FCHO2, FGD6, FGF18, FGF7, FIG4, FKBPL, FKRP, FLOT1, FMN2, FNDC9, FOSB, FOXO3, FREM3, FRMD3, GARIN3, GATA2, GDF9, GLIS3, GM2A, GNA12, GOSR1, GPBP1L1, GPC2, GPX3, GREM2, GRHL1, GRK7, GSDMA, GSDMB, GSTCD, GSTO2, GTF2F2, GTF2H4, HAAO, HACD2, HAL, HAVCR1, HDAC4, HDGFL1, HECA, HEXIM2, HEYL, HHIP, HIKESHI, HIVEP2, HLA-DMA, HLA-DQA1, HLA-DQB1, HLA-DRA, HLA-DRB1, HLA-DRB5, HOMER2, HPCAL4, HPDL, HSPA1L, HSPA4, HSPB7, HSPBAP1, HYKK, ID2, ID4, IER3, IFNAR1, IFT54, IKZF3, IL17RD, ILKAP, INKA2, IQCE, IREB2, ISY1, ITGA1, ITGA2, ITGB8, ITPK1, ITPRIP, KANSL1, KATNB1, KCNC4, KCNE2, KCNG3, KCNMA1, KCTD6, KIDINS220, KIFC3, KLHL27, LAMTOR4, LARP6, LEAP2, LGMN, LRRC31, LRRC49, LSM11, LSM2, LY86, LYPLAL1, MACF1, MAPT, MARK1, MAT1A, MCM2, ME3, MECOM, MED24, MEPCE, MFAP2, MFHAS1, MICAL2, MICAL3, MKRN2, MMP15, MOAP1, MOCS2, MPIG6B, MRM2, MRPL40, MRPS18B, MRPS35, MRPS6, MSH5, MSL1, MTCL1, MUC21, MUCL3, MUTYH, MYCL, NAP1L5, NBAS, NDUFA12, NECAP2, NEUROD2, NFIA, NGLY1, NIPAL4, NMB, NOTCH4, NPNT, NR1D1, NR2E1, NR4A2, NR4A3, NT5C1A, NTN4, NUDT5, NUFIP1, NYAP1, ORMDL3, OVGP1, OXCT2, OXER1, PABPC4, PADI2, PADI4, PAPPA, PARM1, PARP14, PARP15, PARVA, PBX2, PCSK1, PDHB, PDIA5, PELO, PGAP3, PICALM, PID1, PILRB, PLEKHM1, PLK3, PNKD, POLR2C, POU5F1, PPA2, PPBP, PPFIBP1, PPIE, PPM1K, PPP1R10, PPP1R18, PPP1R1B, PPP1R3B, PPP4R1, PPT1, PPT2, PRM1, PRM2, PROK1, PRRT1, PRSS23, PRXL2A, PSMA4, PSMD3, PSME3IP1, PSORS1C1, PSORS1C2, PTHLH, PVRIG, RAB3GAP2, RAB7A, RALBP1, RANBP17, RAPGEFL1, RARB, RASA2, RASEF, RBMS3, RFESD, RHOBTB3, RIN3, RPL19, RPN1, RPP21, RPS8, RREB1, RRP15, RUFY4, RUVBL1, SAPCD1, SEC11A, SEC22A, SEC61A2, SERP2, SFR1, SFTA2, SFTPA1, SH3PXD2A, SH3PXD2B, SH3TC2, SIX5, SLC1A1, SLC24A4, SLC25A1, SLC25A36, SLC27A2, SLC30A10, SLC36A2, SLC36A3, SLC44A4, SLC5A1, SLC5A4, SLC6A4, SLK, SLMAP, SMIM2, SNRPD2, SNX8, SORCS3, SOX30, SOX4, SOX9, SPATA32, SPSB4, SSR1, STAG3, STARD3, STK38L, STRN4, SYN3, TAMM41, TAOK1, TBC1D2, TBX3, TC2N, TCF19, TERF2IP, TFDP2, TGFB2, THG1L, THRA, THSD4, TIMP3, TIMP4, TLE1, TMEM170A, TMEM196, TMEM254, TMIGD1, TNKS, TNPO1, TNS1, TNXB, TOE1, TPRA1, TRIM14, TRIM39, TRIM4, TRIM42, TRMO, TRPM7, TSBP1, TSPAN14, TSPYL4, TUBB, TWIST2, TWSG1, UACA, UBE2F, UBTD2, UROD, USP44, VARS1, VARS2, VDAC1, VEZT, VGLL4, VIL1, VTA1, VWA7, WDR59, WDR5B, WDR77, WNT3, WNT5A, ZBED8L, ZBTB38, ZKSCAN1, ZMIZ1, ZNF3, ZNF366, ZNF655, ZNF684, ZSCAN2
Column: NIHMS1517255-supplement-Sup_Tables.xlsx-Supp_Table_7-Unnamed_2
Caption: airflow limitation9, as done previously5. This definition resulted in 35,735 cases and 222,076 controls (**Supplementary Table 1**)

Genes (59): ABCG2, ABHD6, ADCY5, ADRB2, AGER, AKR1A1, AZGP1, BRD2, CACNB1, CAMK1D, CDKL2, CHRM3, CHRNA3, CHRNA5, CYP21A2, CYP3A43, CYP3A5, DDAH2, DDR1, DMPK, EHMT2, ERBB2, GM2A, GPX3, GSTO2, HAL, HDAC4, ITGA2, KCNC4, KCNG3, KCNMA1, MAPT, MARK1, MAT1A, ME3, MMP15, NDUFA12, OXCT2, OXER1, PADI2, PADI4, PARP15, PDHB, PLK3, POU5F1, PSMA4, RARB, RPL19, SLC1A1, SLC36A2, SLC5A1, SLC6A4, SLK, THRA, TNKS, TRPM7, TUBB, VARS1, WNT5A
Column: NIHMS1517255-supplement-Sup_Tables.xlsx-Supp_Table_9-Supplementary_Table_9_Drug_for_candidate_target_genes
Caption: airflow limitation9, as done previously5. This definition resulted in 35,735 cases and 222,076 controls (**Supplementary Table 1**)

Genes (82): ADAM19, ADAMTSL3, ADCY5, ADGRG6, AGER, AMZ1, ARMC2, ASAP2, ASTN2, BMAL1, BTC, C1orf87, CACNA2D3, CCDC69, CCDC91, CDC123, CFDP1, CHRM3, CHRNA3, CITED2, COL15A1, DDX1, DENND2D, DMWD, DTWD1, EEFSEC, EFCAB5, ELAVL2, EML4, FAM13A, FGF18, GLIS3, HHIP, HSPA4, HTR4, ID4, IER3, ITGA1, ITGB8, KCNE2, LRMDA, MECOM, MED13L, MFAP2, MFHAS1, MICAL3, MTCL1, NPNT, NR4A2, PABPC4, PID1, PRL, PRSS23, RARB, RASEF, RBMS3, RFX6, RIN3, RPL23, RREB1, SERP2, SFTPD, SLC30A10, SLMAP, SNRPF, SOX9, SPATA9, SPMIP8, SPPL2C, STN1, SYN3, TEKT5, TESK2, TGFB2, THRA, THSD4, TNPO1, TNS1, TWIST2, VGLL4, ZBTB38, ZKSCAN1
Column: NIHMS1517255-supplement-Sup_Tables.xlsx-Supp_Table_10-Unnamed_3; NIHMS1517255-supplement-Sup_Tables.xlsx-Supp_Table_16-Unnamed_1
Caption: airflow limitation9, as done previously5. This definition resulted in 35,735 cases and 222,076 controls (**Supplementary Table 1**)

Genes (89): ABLIM3, ADAM19, ADAMTSL3, ADCY5, ADGRG6, AGER, AMZ1, ARMC2, ASB1, ASTN2, BMP6, BTBD1, CACNA2D3, CCDC91, CDC123, CFDP1, CHRM3, CHRNA3, CHRNB4, CLEC16A, CPSF2, CRLF3, CSNK1A1, DMWD, DSP, DTWD1, EEFSEC, EFCAB5, FAM13A, FGD6, GLIS3, GOPC, GYPA, HHIP, HLA-DQB1, HSPA4, HTR4, ID2, IER3, INTS12, ITGA1, ITGB8, ITPK1, KCNE2, LRMDA, LY86, MECOM, MED13L, MFAP2, MICA, MICAL3, MMP15, MTCL1, NPNT, PABPC4, PICALM, PID1, PPP1R3B, PRSS23, RARB, RASEF, RFX6, RIN3, RPL23, RREB1, SERP2, SFTPD, SNCA, SNRPF, SOX9, SPATA9, SPPL2C, STN1, TEAD1, TESK2, TET2, TGFB2, THRA, THSD4, TIGD2, TNPO1, TNS1, TRPM7, TSPAN14, TWIST2, VGLL4, ZBTB38, ZKSCAN1, ZMIZ1
Column: NIHMS1517255-supplement-Sup_Tables.xlsx-Supp_Table_11-Unnamed_2
Caption: airflow limitation9, as done previously5. This definition resulted in 35,735 cases and 222,076 controls (**Supplementary Table 1**)

Genes (13): AGER, CLEC16A, DSP, HLA-DQB1, ID2, ITGB8, MICA, SPPL2C, STN1, THRA, TIGD2, ZBTB38, ZKSCAN1
Column: NIHMS1517255-supplement-Sup_Tables.xlsx-Supp_Table_12-Unnamed_2
Caption: airflow limitation9, as done previously5. This definition resulted in 35,735 cases and 222,076 controls (**Supplementary Table 1**)

Genes (14): ADAM19, ARMC2, BTN3A3, CRHR1, DSP, ELAVL2, FAM13A, FLOT1, H2BC13, OR14J1, SCAND3, STAT6, STN1, ZKSCAN1
Column: NIHMS1517255-supplement-Sup_Tables.xlsx-Supp_Table_13-Unnamed_4
Caption: airflow limitation9, as done previously5. This definition resulted in 35,735 cases and 222,076 controls (**Supplementary Table 1**)

Genes (135): ABCB5, ABLIM3, ADAM19, ADAMTSL3, ADCY5, ADGRG6, ADRB2, AGER, AIMP1, AMZ1, ARMC2, ASAP2, ASB1, ASTN2, ATP5PO, BMAL1, BMP6, BTBD1, BTC, C1orf87, C5orf15, CACNA2D3, CCDC69, CCDC91, CDC123, CDKAL1, CFDP1, CHRM3, CHRNA3, CHRNB4, CITED2, CLEC16A, COL15A1, CPSF2, CRLF3, CSNK1A1, CYP2J2, DDX1, DENND2D, DMWD, DSP, DTWD1, EEFSEC, EFCAB5, ELAVL2, EML4, FAM13A, FGD6, FGF18, GLIS3, GOPC, GYPA, HDGFL1, HHIP, HIVEP2, HLA-DQB1, HSPA4, HTR4, ID2, ID4, IER3, INTS12, ITGA1, ITGB8, ITPK1, KCNE2, LINGO1, LRMDA, LY86, LYPLAL1, MECOM, MED13L, MFAP2, MFHAS1, MICA, MICAL3, MMP15, MTCL1, NDUFA10, NPNT, NR4A2, PABPC4, PAPPA, PARVA, PICALM, PID1, PPP1R3B, PRL, PRSS23, RARB, RASEF, RBMS3, RCAN1, RFX3, RFX6, RIN3, RNF220, RPL23, RREB1, RRP15, SERP2, SFTPD, SH2D7, SLC30A10, SLMAP, SNCA, SNRPF, SOX9, SPATA9, SPMIP8, SPPL2C, STN1, SYN2, SYN3, TBX3, TEAD1, TEKT5, TESK2, TET2, TGFB2, THRA, THSD4, TIGD2, TNPO1, TNS1, TOP2B, TRPM7, TSPAN14, TWIST2, TXLNB, VGLL4, VTA1, ZBTB38, ZKSCAN1, ZMIZ1
Column: NIHMS1517255-supplement-Sup_Tables.xlsx-Supp_Table_18-Unnamed_2
Caption: airflow limitation9, as done previously5. This definition resulted in 35,735 cases and 222,076 controls (**Supplementary Table 1**)

Paper: PMC6546635
